Paper: PMC2711977
Gene lists read by software from the paper's tables and supplementary files (Rummagene). Names were converted to human gene symbols, whatever the organism studied; row order is not kept.

Column: v1.xml-Table_2-Marker
Genes (8): SDC1, CD5, ERBB2, EGFR, MUC1, MUC5AC, MUC2, KRT19
